Paper: PMC5514513 (part 2 of 2)
Source: Rummagene, which extracts columns of genes from supplementary tables. Genes are given as human symbols even where the study used another organism, and not in the table's order.

Column: 13073_2017_454_MOESM12_ESM.xlsx-Table_10-Unnamed_1
Caption: found 4771 unique protein variations mapping to 2200 genes at tier 2 (Additional file **12**)  Numbers of tier 2 variants detected per gene for both proteomic datasets studied. (XLSX 87 kb)
Genes (2079): PGK2 DDRGK1 H2AC11 TP53BP2 PANX1 ZNF185 KCND2 NQO1 EIF3E TUBB4B TALDO1 RPA2 RNPEP TCERG1 XPO1 MRPS34 OPTN SCYL1 IDH3A CDH15 UCHL5 HNRNPH1 HTRA2 MAPRE1 GBP3 C1orf50 TECR LAMP2 CSTF2T TWF2 ACTG1 PRPF8 HEXA NOL8 STK39 NOP58 RELA HSD17B4 RGS22 GOLGA3 PABPN1 MCU CARD10 TMEM109 PLA2G6 PDLIM1 HSPH1 CRNKL1 CDC42BPB VPS13B C3 HBB FLNA TMEM106B TSFM ETFA STIM1 SLX9 PPP1R12C WNK1 STX2 PDS5A OARD1 SCARB2 ANKRD36C NDUFA10 UBE2V2 CNGA3 AGA TATDN1 NCAPH TUBA3C CRMP1 SCCPDH LRSAM1 GGT1 CALM2 TCEAL3 PRMT1 GTF2F2 PRPF19 HMGB3 CASK MTREX LACTB2 NUDT6 RPLP2 PDCD6 TNPO1 CPD FUBP1 BSG RPL22 COPG1 USP24 NDUFA6 GFAP KRT3 WDR1 ARL6 EPHX1 DLST TYMS ATAD3C TPD52 F5 ANXA2 RHOA CLIC1 KRT10 AGL KRT77 ATP6V1F PURG RTN4 REPIN1 SPTLC2 PLCG1 XRCC6 GLMN NUP50 DPYSL5 PDE12 S100A11 ISYNA1 RETSAT FUT8 ANKFY1 GPI ARL8B SPG7 DIS3L VPS54 GIMAP7 MFN2 CUTA HDLBP CAPZA1 MLPH FHIP2A UNC5CL RAB5A GSS TTC1 SERPINB9 ATP1A4 UBXN1 GZMH PDXDC1 CHCHD4 ACY1 RAB8A DAGLB ACADM PCBD1 CYC1 CAP1 ANXA5 FAM3C G3BP2 TSLIG3A ANKRD44 NUMA1 DIDO1 CADM1 IVL ACAA2 CAPN2 HSPA4L CHERP DSP LRRC1 HADH LGALS3 RAB2A PCNP STMN1 YTHDF2 PRRC2C PCID2 KRAS LRPAP1 P4HA2 MTFP1 RARS1 NIBAN1 HSP90AA1 BCR COL6A3 EIF4A2 CYP4F3 G3BP1 BCAS3 ANKRD22 POLDIP3 RCN1 CNOT9 AGPS AP2B1 ZAP70 PNP PYCR2 FKBP10 CEACAM1 MIA2 CLSTN1 ENGASE NAMPT HADHA RAB7A UCHL1 MCM7 CSE1L CPA4 ERLIN2 HSPA5 RALBP1 STX3 GEN1 ERAP1 HNRNPUL2 PDCD6IP RAP2C CNOT1 OLFML2A TSLIG2 NME1-NME2 NSUN2 BOC MTMR6 DNAJC11 PTGES2 BAZ1B INPP4B PSME1 MEAK7 PLBD1 HEATR3 HSPG2 MCM3 SORD MCEE NCAPD2 LRRC8A EEF1B2 BLVRA PSMC2 GOLGB1 SNRPE SMC2 TXN PHGDH B3GLCT PPA2 BCL2A1 SLC25A13 FMN1 WHAMM ZNF268 RPL9 MACC1 GBA1 NEB CNOT12 SNAP23 RAB5C MAN2A1 SLC3A2 TES H2AC20 CDHR2 GLIPR1L2 NAA15 MCM2 POLRMT SEL1L SEC11C CPNE3 FH DIAPH3 XPOT RET RBM25 FMC1-LUC7L2 SNX17 MAN2B1 SCAMP3 UQCC6 PTPRJ CD68 ATP6V1A CD55 RAN HK2 SLC44A1 IMPDH2 BORCS7 ASH2L PPIAL4G CD109 DDX19B NMD3 RUBCNL EIF6 BRCA2 PPTC7 PTPN11 TCP1 IARS2 NRDC APLP2 PSMB4 NFE2L2 PTMA PLOD2 NDC80 MYH14 EHD4 KRT75 RAB14 CNP ACTC1 NDUFB6 ECM1 MT1E GSTP1 LYPD3 NECAP2 GMPS KRT72 CELF4 SDF4 EVPL LRATD2 GBP1 RHOB DNAJC18 RNASET2 TIMM44 TTLL12 AHCYL1 NDUFA8 TOMM22 RAB6C PPP5C HMOX2 C1QBP ALDH2 PIP4K2A PDPR AKR1B1 VIRMA CEMIP2 SLC25A10 PSMD2 SET STAT5B MEF2C RBX1 CRYZ AACS SCFD1 TPP1 PMPCB C1orf216 VASP DHX15 ARF4 TRIP11 GBP2 RBM41 ARHGEF40 SPCS1 PRMT5 NUP155 SETX SERF2 PRPF6 GOT2 ATP12A KIFBP DDX6 MSH6 AHSA1 TIMM13 TNS3 PFAS FKBP15 ATP2A3 MTRR SPDL1 ZHX1 PRIM2 EIF5AL1 SYK PUDP NMRAL1 GCLM RAP1GDS1 MTR MAPRE2 KIF5B STT3A CMTM6 RAB10 GRSF1 VDAC2 UGT1A1 PPIB POGLUT3 WDR41 MZT1 CCR8 RPL18 LPCAT1 LTA4H AFG3L2 NDUFV2 HSPA4 ALDH5A1 ACTB PTBP2 TUBB3 MIOS BLOC1S4 ACAA1 SUCLG1 TPI1 FASTKD5 SUCLG2 TUT4 FAHD1 EGFR SKIC3 EPM2AIP1 SLC25A24 HSD17B10 EIF4A1 PLEC CFL2 PSMC5 TWNK ATP5ME TIMM50 PLOD1 SSRP1 CLIC5 ALDH6A1 MYCBP2 PSMD1 PKN1 PGM2 ASCC2 LZIC NUP160 SF3B3 PRKAR1A ARHGEF6 CTSD RAP2A WDR6 KTN1 PFKP CHAF1B TSPO ANKLE2 HADHB SCN7A THUMPD3 GSDME HNRNPA2B1 WAS PDHA1 ITPA ABHD17B KRT74 HSDL2 SLC25A5 YARS1 PABPC1 PPP2CA MYL6B DOCK11 CALR ATP5MJ ECE2 MELTF RPL5 DHX29 TCOF1 JUP SPECC1L HMCN1 WARS1 RPS4X PIGG TIMM17A ERP44 FERMT1 ANXA3 KYNU DNAH10 TCF20 ERO1A IDH1 CTBP2 LRRFIP1 MYH10 HDAC2 OPA1 NRBF2 TIMELESS NUP62 TAX1BP3 APOL2 ACADSB THEMIS2 EEF1G CCZ1 SAMD9 NDUFA13 METTL13 CETP MAD1L1 DDB1 RETREG2 PFN1 SRSF3 MYLK GAA TLK1 UGDH JAK2 FANCI KCNAB1 ARFRP1 PODXL NDUFB9 EPRS1 PITHD1 TIMCC ABCC2 PGP EIF4E1B LMF2 SRM SEC61B MGME1 ENAH LMNA STOM SULT1A1 KRT71 CDK3 AARS1 SYTL2 RYR1 PRDX3 NRAS DIS3 RPA1 MICAL3 TSR1 DPYSL4 ABCF1 CYP4F11 TXNRD1 NSFL1C ANXA1 RB1 ITGA6 TPM2 ANKRD1 RUFY1 DHRS4 PRKCH MTCH2 EIF2A KHDRBS2 TMC2 USP28 PGM2L1 BRAF GALK2 ADK SERPINH1 LRP2 CORO7-PAM16 USP8 ATXN2L CCT5 HCK MOGS IVD RBBP4 PARVG TP53RK BCLAF1 KDR SMC1A EXOC2 PTPRC KLHL11 KRT9 HNRNPK TMEM214 WDR81 PRKCSH UBASH3B BCL2L13 GANAB GNB1 COL12A1 CNDP2 SEMG2 KRT37 EXOSC3 GCFC2 VCL EIF5A2 S100A7A IMPACT AFP UTP20 DNAJC9 SRP14 OSBPL2 NAPRT MRE11 CPOX TTI2 ACLY ARMCX1 PSMB7 ALDH1A1 NOLC1 SYNCRIP CPAP TOPBP1 UBB CNIH4 TIPRL ASNS DNAH8 TXNDC5 DIABLO TTC39C TM7SF2 SPTBN2 NAV3 LIG4 MYG1 KRT13 ACTBL2 ENO1 SFPQ TMCO4 EZH2 OSBP LMAN2 ALDH3A2 MRAS EIF2B3 RHOF SDHA DLG1 ERAP2 FABP7 AK2 PGAM4 ADA CGB5 SPTAN1 EPB41L1 TUBA1B WWOX CA12 COMMD1 GNPAT GGCT NME2 MCM5 POTEJ PARP9 SHC1 TUBG1 RBM39 ELP1 HMGB2 SFT2D3 USP7 ACTN1 THEMIS PTER ARL6IP5 ATP6V1C1 CSPG4 USP9X USP39 FIGNL1 COQ8A AHNAK2 MOB3A SYNGR2 MAP4 UBL4A PDCD4 KCNH2 TLN1 RBBP9 YBX1 CKB ATP1A3 KRT19 CTNNA2 BTF3L4 PGK1 BTAF1 CEP131 HBA2 BUB1B ABCB6 DIPK1B LDLR GCLC RPS7 PDIA6 UBR4 CFL1 SERPINA1 PGM1 CORO1B PDE7A RTCA IKBKB GNAS PSMA7 RAB3B NUDT19 ATL3 ECHS1 PGM3 MMUT ACTR1B MRPS27 HSD17B7 GOLGA2 EIF3M NNT NUP54 DDX3X H1-1 STX4 GZMB ATP1B3 HBG1 NOP9 ALDH18A1 LRRC57 ODR4 TPM3 PSMA4 EIF5B LETM1 RALA IARS1 PIR ECI1 EIF2S1 ARAP3 ANXA10 KIF4A HTT DAB2 GINS1 P2RX5 TMOD3 SRPRB GNE CHL1 KNTC1 ACOT7 PCMT1 CTSA RAB1B ZNF624 FERMT2 SF3B1 CCDC183 GSTO1 GM2A RPL10A DDX39A HPS4 CLN6 TLN2 RFC4 P4HB MCRIP2 TBL2 MYO18A SRP68 POLE4 TPM4 NDUFS1 GSR LGALS1 TOM1 MDH2 EHBP1L1 GNAQ SEC23A TAGLN2 SGPL1 KPNA4 IFITM2 PWP1 DDOST PRP4K IFRD2 STAT5A LAMA5 FABP3 NASP KRT79 GART NUBP1 GNL3 LPCAT3 DTX2 XPO7 PFDN5 BLOC1S2 ZMPSTE24 HLCS NIPA1 MYLK2 NRP2 ABCA4 ANXA6 KIF1B CALB2 GRHPR TUBAL3 LNPK PKD1L1 ALDH16A1 OVCA2 SGIP1 FLNC EHHADH APP YIF1B CPS1 EMC8 COX17 ABHD14B MET PABPC3 AKAP12 CIT PCK2 PRPF31 TPRKB ACTG2 DYNLT3 CARS2 EIF4G1 P3H2 TOGARAM2 LAD1 ACO1 ATP1A1 STRN4 CCT8 HSPA2 SNRPB NMT1 COL1A2 ESYT2 DPYSL3 TP53TG5 IL18 DDX17 DNM3 SKIC2 MYH3 C11orf58 UFC1 DDAH1 DBI NAP1L1 DBN1 NUP153 SDSL RPS27L GTF3C1 GFPT1 DACT1 KRT15 EEF2 HEXB COPB1 PDE6D SLC26A2 VASN SSR1 KIF1C ASPSCR1 BCCIP GRB7 LSM12 CMPK1 ARFGAP3 GDI2 GUSB SSBP1 GSPT2 CAPG GRK2 GIPC2 PERP SMC4 DOCK7 TUBB6 GATD1 SP100 HNRNPU CNTNAP4 ATP2A2 CAPNS1 ITGA10 TOR1AIP1 SNRNP200 LMO7 KRT2 SEC31A EEF1A1 CYP20A1 CYRIB VDAC3 P4HA1 MYL6 PRKAA2 CHD4 FKBP9 SSBP3 SFN LSM8 YWHAE DNAJA2 ESRP1 NDUFS3 ITSN1 RPS27 GOLGA4 PFDN6 DENR GLRX3 NUP133 SMCHD1 CYBRD1 FDXR SLC15A2 CARMIL1 SACS TUBA1A ACTA1 KIF21A MT-ND4 COBLL1 RECQL NDUFS2 SLC35B1 TUBGCP2 PEX14 PSAP SORCS2 ASAH1 PCNT COBL ISG15 PLCB3 MYH11 PDZRN3 ILF3 OCIAD1 DIAPH1 ATP5F1A CNN3 HEATR1 RIGI STING1 NES MCM4 RIC8A VIM NUCLEOLIN PHF3 TMF1 RFTN1 LAMB1 BCAT2 XTBD1 SLC39A7 ZNF485 IPO5 PLS3 COL5A1 DTNB HUWE1 HINT2 TYMP TPR UTP18 DHRS7 RAB37 SRSF9 SGTB ATAD1 COG2 DOCK9 CTPS1 ACTN4 VPS29 ERP29 IGF2R PMF1 NUP214 ATP6V1B2 APMAP ACTR2 GALNT2 HDHD3 LTAP1 RPS14 VWA8 INTS1 MAP1A IFI16 CD81 CDH1 POR CD38 HEATR5B MSH3 SEC61A1 HKDC1 IMMT PPP1CB SMARCA1 GSTM1 PIN1 TFCP2L1 SRP19 LCP1 KHSRP COPA VDAC1 SLC25A6 CALU LSS RAI14 NIT2 SCRIB B2M PICALM IPO4 PPA1 VAPA NUBP2 PTBP1 EFTUD2 PIH1D1 PGAM2 YME1L1 ETFB KRT6A EPN1 HSPA9 SDF2L1 CFAP43 PXDN CLUH PAIP1 VGF ERLIN1 AKR1A1 CUL4B CRBN SH3BGRL3 RIDA STK10 LASP1 ADSL VAV2 IFIT5 NIPSNAP3A COPB2 GRWD1 ATP5MF FEN1 PLG SRI DCX TOMM70 UNC80 ATP5F1B GSTM3 CUL3 KYAT3 RPA3 UBE4A RPL30 RAB3A PAPSS2 UBC UBE2J1 TBL3 TBCC PIK3CA PSMD13 CCR7 YARS2 TRIM22 KRT5 EXOC6 COL18A1 PNPT1 MYO1E JAK1 LMAN1 LBR PRKRIP1 PLAA ALDOA AFF1 CSTF2 DHODH DPYSL2 UTRN CYB5B PPIA TACC2 NUP210 PDHB MGST1 MSN LTN1 PTPRU GPAT3 HK1 GPD2 AIFM1 MAN1B1 MAP1B KRT14 STXBP1 PACSIN2 PHACTR4 MAVS CDC42 FAM114A1 PTGFRN ACAT2 BUD13 CALM3 TMED2 ACAP2 KRT1 EEF1E1 DSTN PRUNE2 VAMP7 TMLHE MAGED2 KNDC1 ATP5PB MARK1 MICAL1 GDI1 MPP2 MYO1A CPT1A DOCK2 CDCP1 PRC1 ITFG1 CHMP7 CTNNBIP1 MYL12B CD276 PPP2R5C NAPA RTRAF ETHE1 RBSN CYBA PYGL ARL2 KLF5 HIBADH PCBP1 LNPEP DYSF YWHAH H1-3 SRP72 OLA1 PRPS2 ACIN1 TYR CYP4F12 PES1 HYI CD33 PARP4 DDX1 ENPEP HNRNPF CTSB PMVK MVK PUS7 CHST3 RPS2 MDN1 GSTK1 CORO1A EIF1 DMAC1 NUP98 TSPYL5 RBM3 NIBAN2 UAP1 ACTL6A ASPH CCAR2 CAD ABCD3 CRK KRT7 NUDC TIMMDC1 SORL1 ENO2 TUBB4A ARL3 RBM26 PDE1C DUS3L GLOD4 LYSMD4 SFXN1 KRT6B PC OLFML2B LRP1 ALDOC PCYOX1 PRKCB HAT1 PKM FEM1B DOCK10 RAP1A TBCB MCTS1 PGD MT-ND5 HMGCS2 COMMD5 INF2 HPS3 KRT20 PSPC1 E2F7 RPSA TAGLN3 PMS2 DNTT SMURF1 DEGS2 CCT2 NT5C3A ITGAV CAST PPIL1 IGSF3 PTGES3 LYRM4 AKR1B10 UCHL3 CTSC DOCK3 UBA1 LSM14A PRDX2 IQGAP1 DGLUCY PPP2R1A PIGA COL3A1 COMT PTPN13 SLC25A12 EIF3L UBE2L3 CUL2 EXOC4 KRT85 MCMBP CLTCL1 RANBP1 THUMPD1 GNB2 EWSR1 FDPS CTDP1 LMNB2 IRF2BP2 DHRSX MED17 POTEF ATP13A1 RAB11A FAHD2B ANXA4 CAPN1 ARID1A H6PD EHD1 USP5 GNA14 AGTPBP1 DENND4C ME1 OR6C1 CAND1 ROCK1 PPIF CTNNBL1 DEPTOR SLC1A4 DHX9 GARRE1 PGM5 NONO PAPOLB TMEM245 PRDX1 TUBA8 PRKAA1 COL5A2 CENPE TPP2 DIP2B HMGB1 APOE TUBA3E EZR THRAP3 HCLS1 EIF5A CHD7 AHCY PDGFRB ALDH4A1 SLC1A5 PREP PZP DCTN1 KRT76 COLGALT2 WAC SLC25A4 DDTL UGT1A10 PITRM1 ERCC3 KRT6C MUC4 ARFGEF1 LDHA ASB9 IDE TMED10 TJP2 STOML2 SF3B2 POLR2H MTPAP RPL26 TRAP1 YWHAG SYNE1 ADD1 PYGB GIMAP4 PDLIM2 COQ9 KSR1 TCTN3 UBE2M SEC63 RPL26L1 PEBP1 ABHD10 SERPINB2 ABHD16A EHD3 NPM3 HNRNPL HSP90B1 RAB6A TMPO NELFCD FASN ACOT2 CNN2 CLPX DNM2 CPSF3 ESD NBN SNRPD2 RANGAP1 BLTP2 HSPA12A ARPC1B HSPA8 SERPINB5 NCKAP5 ROCK2 PSMA8 TCEAL1 ALB SLC5A9 TOR1A GPA33 EIF5 TBCE CCDC171 AK3 OSMR BTF3 PGAM1 ATP5PD TFB2M GALNT3 MT-CO2 S100A14 VAMP8 PKD1L2 CHTF18 CDK5RAP3 CD99 PABPC4L ACSBG1 AKR1B15 GATD3 AAK1 NOMO1 MYL3 GNAI1 ERMP1 CSNK2B CAVIN3 SCD AP1B1 PARN CALD1 TPM1 YWHAB CAB39 CORO7 MGMT VAT1 OGFOD1 SPEF2 KNSTRN HNRNPAB SOD1 NCAM1 COG6 SYNM SMAD4 CDK13 MCCC2 NPEPPS UBE2E1 LRPPRC MT-ND1 MTHFD1 COL4A2 BPNT2 MYL12A PCF11 SNX1 KDSR DPP3 CLIC4 SPP1 IFITM3 CNTRL PDLIM4 SPTBN1 PAK4 SLC4A1AP OGA SLC2A1 TENM4 RPS6KA1 CAP2 CTTN HNRNPA0 SNX6 ACTR3B ABCE1 CTSZ IKBIP TDRD10 COQ7 GNPDA2 SEC24A POLA2 PSMA5 PRSS3 NT5E FKBP5 SEC23B DNPH1 COL11A1 GALNT4 PARP1 CCT3 AQR MX1 TTC9 PDIA3 NDUFA9 RPN2 TUBA4A PDCD10 YWHAZ ALDH7A1 PRRC2A EMC1 DPP9 OSTF1 FLII TTN APEX1 GIPC1 ERBB4 MTA1 WASF2 PTPN12 OAT CHD3 TBC1D9B SEC24C NEBL MYOF ASMTL CMC2 TUBA3D VCP PRKDC SLC29A1 TARS1 POLR2B ACADVL PRF1 PAPSS1 ALDH1B1 H2AC25 GLRX5 LAP3 CLIP1 PXK ALG1 NHERF1 DBNL HDGF FECH ATPAF1 MRPL19 NEIL3 PAICS NUP37 EFL1 FUBP3 SEMA4D CACYBP ACY3 LPA GBF1 ENTPD5 FABP5 CORO1C AGTRAP ALCAM LXN ELMO2 TNFRSF25 FAT1 LRRC47 EIF3I BAG5 CCDC102B PROCR GAPDH EEA1 EXOSC7 SLC25A3 RAB4A USO1 GABPB1 VPS37B MANF COL24A1 IPO7 ITGA2 SDCBP MSH2 DUSP23 UBE2E3 PLCXD3 NT5DC1 HIGD1A LANCL1 CD63 NDRG1 DYNC1H1 PSME2 TP53BP1 PHPT1 YWHAQ ESRRA ISOC2 EEIG2 RHOT2 TNPO3 UBQLN2 MDC1 TSEN15 BRINP3 CPPED1 CERS4 RTCB MTHFR SLC44A2 SAR1A ICAM1 THNSL1 RTN3 PKD1 ABCB5 RAP1B KIAA1958 DNAJC13 CMBL BLOC1S1 NUP205 RAB11B GGPS1 LAMC1 CLTC CLPB SMC1B PDCL3 TMEM38B ICAM3 FNDC3A PARK7 ANXA11 UQCRC2 NLE1 LDHB HIBCH PRSS1 NSUN5 ECPAS PLEKHO2 TELO2 AGR2 HSD17B12 RAB8B NDUFB8 XRN2 GPHN GNPTAB PSMA3 ACOT11 APEH TRIM16 LCLAT1 SH2D1A RPL13 PSMD7 GOT1 PLOD3 PSMA6 MYSM1 RNH1 ASF1A COMMD10 UFD1 SKP1 COL1A1 SND1 CLTB PTGR2 PLK1 CSTB LRP11 SCRN1 COL6A2 APRT REV3L HLA-B PBXIP1 CYP51A1 IDH3G STAT3 PLXNB2 RRBP1 SNX27 HLA-F EEF1A2 ACTN2 TP53 CBX3 XIRP2 LYPLA1 VAMP4 LRRC40 DST FAF2 FABP1 MRPS2 RTN4IP1 CCT6B KIF15 SBDS MRPS18C PRPH COPS5 PYCR1 RAB13 BDH2 TM9SF4 KRT16 RAB4B NCAPG2 INTS7 QSOX2 EDIL3 SLC25A22 GCDH ADPRS PSMD9 KIF5C COX7A2L LRWD1 GOLGA1 ERCC4 DCP1B STX17 EBP HYOU1 GALK1 STARD4 ACTA2 MCM6 ITGA5 SUMF1 GBE1 CDH2 HDHD5 FASTKD1 DNAJB12 AKR7A2 EIF3B PDIA4 POLR1B SYNE2 MACF1 HSPA6 SNCG TGM2 PRKAG1 SPINT2 HNRNPA1 KPNB1 CTNNB1 MYH9 DSCAML1 CSDE1 DNAH9 MYBBP1A CIAPIN1 IQGAP2 COX4I1 UBQLN1 ENSA NUCB1 LONP1 CCT4 PRKAR2A MAGEA4 UBQLN4 RALB PPM1F S100A4 PDF MORC3 KIF2C PPIC CDK1 PRKCI DES MTCL2 ENO3 GOLGA5 CTR9 EXOC5 MED27 ADPGK COL2A1 POLG2 ATL2 AP2M1 MMS19 PALLD BLTP3A PIGT IGBP1 COX6C RUVBL1 RAVER1 GOSR2 DMD ATIC COLGALT1 FLNB SNRPN CCT6A PATJ USP10 PRPS1 MAP2K1 TMX4 COL17A1 FHAD1 MROH6 CYCS PRDX6 VRK1 STX7 PRDX4 LDHC PRRC2B KRT8 PPM1B GALNT7 SHCBP1 EPB41L2 TMT1A MAP4K4 CKAP5 HSPB1 SRRM2 XRCC5 AGO1 EIF2B5 RO60 NOPCHAP1 NUGGC FIBP UGGT1 NUDCD1 CYB5R3 CARS1 POTEE HDAC1 KTI12 RAB3C XPO5 G6PD HACL2 PBDC1 PPP1R7 PPP2R1B PATL1 TRAPPC1 LRRC59 PON2 VPS35 MYH15 KCNB2 LPCAT2 ITGB4 BCL2L15 TBC1D15 HCFC1 ATP1A2 SART3 VCPIP1 CWF19L1 ANKEF1 KRT18 UQCRFS1 ATL1 BAK1 USP48 ABRACL BLVRB AHNAK ACO2 NIPSNAP2 IFI30 S100A1 GALE ALG5 TRMT10C CBFB DNM1L ITGB2 KARS1 CD44 MASP1 KPNA7 PFKL PDHA2 ERI3 ST13 TSC2 HPRT1 COL6A1 HINT1 GIGYF2 TIMM10 FN3KRP SEC14L4 ARHGEF37 PCK1 PIN4 RUNX1 ELF1 RPS6 GSN RRAGB ZNF217 CNPY2 RIF1 SMG5 PNPO MPIG6B ATPAF2 NPM1 KLHL1 ADIPOQ MYT1L ME2 FOLH1 RANBP6 TUBB2B TRANK1 TUBB2A NSDHL CAMKK1 ERBB2 VPS4B RPN1 CANX HSPD1 TFRC MLH1 METAP2 DCK AKR1C3 RHOG NUTF2 PIBF1 TMEM176B H2BC11 TSN SIGMAR1 S100A10 REL SCYL3 DNAJC3 DNAJC15 SMC3 ZFAND5 RPS26 DTD1 CRIPT CLSTN2 ITGB1 NOMO2 SAFB AKR1C2 HTATIP2 KRT80 ZC3HAV1L DYNC1LI1 ACTR3 ELP2 RMDN1 ZNF638 CS COL4A1 SERPINB6 AUH PPT1 AGPAT2 CROT AK6 P3H1 ESYT1 EEF1D AKR1C1 UBE2I TRIP6 APBB1IP FYCO1 QDPR FN1 ANPEP MYPN MKI67 APOB AK1 BABAM2 SURF1 VIL1 NDUFAB1 S100B HLTF HSPA1L ARCN1 PCBP2 SH3BP4 TKT RANBP2 PLS1 HBS1L PPL EPCAM IRF2BPL KRT24 TWF1 MTIF2 TENM2 ARHGEF10 SYMPK EIF3K HSP90AB1 TTF2 ITIH2 KRT78 NANS PKLR CPSF2 CPNE1 IFIH1 CDK6 DNAJA1 VPS13C TRNT1 PSMB1 SQOR PARP14 ACOT13 CAT
